Gene lists read by software from the paper's tables and supplementary files (Rummagene). Names were converted to human gene symbols, whatever the organism studied; row order is not kept.

Genes (1532): AAGAB AAK1 ABCC5 ABCF2 ABL2 ACACA ACAD9 ACADSB ACBD3 ACBD4 ACP2 ACSF2 ACSL4 ACSS3 ACVR1B ADAM11 ADAM17 ADAM18 ADAM23 ADAMTS12 ADAMTS15 ADAR ADCK5 ADCY6 ADCYAP1R1 ADGRF1 ADGRF5 ADGRL1 ADHFE1 ADI1 ADNP ADO ADORA3 ADPGK ADPRH ADPRS ADRA1A AGAP2 AGBL2 AGO1 AGO2 AICDA AIFM1 AJAP1 AK4 AKAP1 AKAP4 AKR7A2 ALB ALCAM ALDH2 ALG11 ALPK1 AMER2 AMIGO1 AMMECR1 AMMECR1L ANGEL2 ANKLE2 ANKRD11 ANKRD13D ANKRD22 ANKRD23 ANKRD33B ANKRD35 ANKRD52 ANKS3 ANO4 ANO6 ANTXR2 AP2S1 AP4E1 AP4M1 APC API5 APLP1 APLP2 APOBEC3B APOL3 APTX ARAP2 ARF4 ARF6 ARFGEF1 ARHGAP11A ARHGAP32 ARHGAP35 ARHGAP45 ARHGEF15 ARHGEF3 ARHGEF40 ARID2 ARID5B ARL10 ARL14EP ARMC5 ARMH3 ARMH4 ARRB1 ARRDC1 ARRDC3 ASAP1 ASAP3 ASB2 ASCL4 ASGR2 ASH1L ASPH ASPN ASXL3 ATAD2B ATAT1 ATG9A ATIC ATL3 ATP11A ATP5F1E ATP6V0D1 ATP6V1B1 ATP8A1 ATP8A2 ATP8B3 ATP8B4 ATPAF1 ATR ATRN ATXN1L ATXN7L1 ATXN7L3 ATXN7L3B AXDND1 B3GALNT1 B3GNT8 B4GALT5 BAALC BAAT BAIAP2 BAX BAZ1B BBX BCL2L2 BCL6B BCLAF1 BEND4 BICD1 BICD2 BICDL1 BLOC1S2 BMP7 BMX BNC2 BOP1 BPNT1 BRPF3 BSN BTAF1 BTBD1 BUB1B BUB3 C1QTNF7 C1orf226 C1orf35 C20orf202 C22orf39 C2CD2L C2CD3 C2orf69 C4BPB C6orf62 C7 CABYR CACNA2D3 CACNB3 CACUL1 CADM1 CALCA CALCOCO1 CALD1 CALHM1 CALML4 CAMK2G CAMKK2 CAMSAP1 CAMTA2 CARD14 CARD6 CARD8 CARF CAV2 CAVIN1 CBL CC2D2B CCBE1 CCDC102B CCDC12 CCDC126 CCDC15 CCDC30 CCDC39 CCDC43 CCDC62 CCDC7 CCDC78 CCDC88A CCDC91 CCDC93 CCDC97 CCL21 CCNC CCNI CCNL2 CCNYL1 CCR2 CCSER2 CD163 CD2AP CD300E CD47 CD86 CD99 CDC25C CDC37 CDC42EP4 CDH12 CDH20 CDH23 CDH8 CDK15 CDK5RAP2 CDK5RAP3 CDK6 CDKAL1 CDKN2A CECR2 CELF1 CELSR3 CENPP CEP126 CEP192 CEP72 CERK CFAP20DC CFAP300 CFAP90 CFAP96 CFAP97 CFL2 CFLAR CGNL1 CHAC1 CHD2 CHD4 CHD8 CHKA CHKB CHMP4A CHMP7 CHRD CHRNA1 CHRNA4 CHST3 CHTF8 CIITA CINP CLDN18 CLDN8 CLIC1 CLIC5 CLMN CLSPN CLTB CLVS1 CNGB1 CNIH2 CNNM3 CNOT10 CNOT2 CNOT3 CNOT8 CNR1 CNST COG4 COL27A1 COL4A6 COL7A1 COL8A1 COMMD3 COPS7A COQ10B CPEB3 CPLX4 CPNE8 CRABP2 CRCP CREB1 CREB3L3 CRIM1 CRYBG2 CRYBG3 CSF1R CSF3 CSNK1A1 CSNK1A1L CSNK2A1 CSNK2A2 CT55 CTNNA1 CTSF CUL3 CUL4B CYB5R3 CYFIP2 DACT3 DAZ1 DAZ2 DAZ3 DAZ4 DBF4 DBNDD2 DCAF5 DCAF7 DCBLD2 DCN DCP1A DCTN1 DCTN3 DCX DDI2 DDN DDX11 DDX17 DDX18 DDX19A DDX23 DDX39A DDX4 DDX49 DDX6 DELE1 DES DESI1 DGKG DHH DHX57 DLD DLG3 DMD DMKN DNAAF9 DNAH2 DNAH8 DNAJB14 DNAJC17 DNAJC18 DNHD1 DOCK10 DOCK2 DOCK4 DONSON DPEP2 DPF3 DPP4 DQX1 DRC2 DRC4 DRC8 DRGX DRP2 DST DTD1 DTNB DTNBP1 DTYMK DYNC1LI2 DYNLL2 DYNLT5 E2F6 EBF2 ECHDC1 EDRF1 EEF2KMT EEPD1 EFNB2 EGFL7 EGFR EIF2S1 EIF4E2 EIF4EBP2 EIF4G1 EIF5 EIPR1 ELAVL2 ELF4 ELOVL6 ENDOG ENPP2 ENPP6 EPB41L2 EPB41L4B EPG5 EPHA4 EPHA5 EPHB1 EPOP ERBB2 ERC1 ERCC8 ERI3 ERVFRD-1 ESR1 ESRRA ETS2 ETV3 EXO5 EXOC5 EXOC8 EXT1 EYA4 EZH1 F10 F13A1 F5 FAF2 FAHD2B FAM110B FAM117B FAM135B FAM168A FAM170A FAM186B FAM187B FAM193A FAM193B FAM199X FAM204A FAM53B FAM53C FAM90A1 FAM90A26 FAM9C FAP FASLG FBRS FBXL2 FBXL5 FBXL7 FBXO16 FBXO9 FBXW9 FCHO1 FCHSD1 FES FGF7 FGFBP1 FGFR2 FHDC1 FHL1 FHOD1 FICD FIGN FKBP1B FLII FLOT2 FMC1-LUC7L2 FMN1 FMNL3 FN3KRP FNDC4 FOXN3 FOXO4 FOXP2 FPGT-TNNI3K FRAS1 FRMD5 FRMPD4 FTO FTSJ3 FUT1 FUT2 FYCO1 FZD4 G6PC2 GAB2 GABPA GABRQ GAGE1 GAL3ST1 GALNT14 GALNT7 GALP GAREM1 GARIN1B GART GATAD2B GBP1 GBP3 GCC1 GCC2 GDAP1L1 GDF11 GDF7 GDPD5 GFPT2 GHSR GIGYF2 GIMAP8 GJB2 GLI2 GLYCTK GMIP GMPR2 GNAI3 GNG12 GNL1 GOLGA6L2 GOLGA7 GOLGB1 GORASP2 GPALPP1 GPATCH2 GPATCH8 GPD1 GPD2 GPR107 GPR176 GPR26 GPR55 GPR63 GPR85 GPS1 GPT2 GRAMD1B GRAMD1C GRAMD4 GRAP2 GREB1L GRIA1 GRIA4 GRID1 GRIK3 GRIN1 GRM4 GRM8 GSDMB GTF2I GTF3C3 GUCY2C GUF1 GUSB GXYLT1 GZMH H6PD HABP2 HARS2 HAS3 HCN4 HDAC9 HEBP1 HECA HECW1 HELB HELLS HERC1 HERC2 HEXA HHIP HIF1A HIF1AN HIPK2 HIPK3 HLA-DQA1 HLA-F HMBOX1 HMGXB3 HMHB1 HMX3 HNF4A HNRNPA2B1 HNRNPL HPS4 HS6ST2 HS6ST3 HSCB HSP90AA1 HSPA12A HSPA8 HSPA9 HTR2A HTR6 HTT HUWE1 HYOU1 ICOS IDO2 IFT122 IGFBP2 IGSF11 IKBKB IKZF2 IL15RA IL17RE IMMP2L ING5 INHBB INPP5B INSIG2 INTS3 INTS5 IP6K2 IPO9 IQGAP1 IQGAP2 IRF5 ITGA7 ITGA9 ITGB1BP2 ITGB3 ITPA ITPRIP JAKMIP1 JARID2 JMJD7 JPH3 JTB KANK1 KAT2B KAT6B KBTBD13 KBTBD2 KCNA4 KCND3 KCNE3 KCNH5 KCNH7 KCNH8 KCNJ1 KCNJ10 KCNJ12 KCNJ9 KCNMA1 KCNT1 KDELR3 KDM4A KDM7A KIAA0753 KIAA1549 KIAA1549L KIF13A KIF15 KIF23 KIF26B KIF3B KL KLF11 KLF12 KLF6 KLHL1 KLHL2 KLHL21 KLHL41 KLK2 KMT2A KMT2C KMT2D KPNA4 KPNA6 KRT32 KRT72 KRTCAP3 KY LARP1B LATS2 LBH LCMT1 LCOR LDB2 LEMD2 LGSN LHX4 LIN54 LMAN1 LMX1B LONP1 LPAR1 LPGAT1 LPP LPXN LRATD1 LRBA LRFN3 LRP5 LRRC14 LRRC32 LRRC37B LRRC45 LRRC61 LRRK1 LRRK2 LRTM1 LRTOMT LSAMP LSM1 LSM12 LSS LUZP1 LY6H LYPLA1 MACROD2 MAD2L2 MAGEA1 MAGEA8 MAGI3 MAN1A2 MAN1B1 MAN2A2 MANEAL MAP1A MAP2 MAP2K3 MAP3K4 MAP3K7 MAP4K4 MAPK1 MAPK3 MAPK9 MAPKBP1 MAPRE1 MARCHF10 MARCHF7 MARVELD2 MAST4 MAZ MBD1 MBP MCCC1 MCF2L MCU MDGA1 MDN1 ME1 MECOM MED1 MED12L MED19 MED24 MEGF11 MEGF8 MEIS2 MEOX2 MET MFGE8 MGLL MIER3 MINK1 MLEC MLH1 MLH3 MLLT6 MLX MLXIPL MMEL1 MMP16 MN1 MNMIP1 MOB4 MOCS1 MORN4 MPZ MRM3 MRO MRPS25 MRTFA MS4A7 MSL2 MSN MTA3 MTCL3 MTF1 MTG1 MTHFD2 MTMR10 MTMR4 MTO1 MTOR MTPN MTR MXD1 MXI1 MYADML2 MYH15 MYL5 MYO15A MYO18A MYO18B MYO1G MYO3B MYOF MYRIP N4BP2 N4BP2L1 NAA15 NAA30 NAA38 NAB2 NAGLU NALF2 NANOS1 NANS NAP1L5 NAT9 NAV2 NBEAL2 NCAPD2 NCAPH2 NCF4 NCKAP1L NCOA2 NCOA3 NCOR1 NCR3LG1 NDST1 NECAP1 NECTIN2 NEDD9 NEFH NEIL3 NEK11 NELL2 NEMP1 NEU3 NEU4 NEURL4 NFASC NFAT5 NFATC1 NFATC3 NFIB NHSL3 NIPAL3 NIPBL NIT1 NKAPD1 NKTR NLRC5 NOL4L NOL8 NOX1 NPAS4 NPHP3 NPIPB4 NPIPB5 NPR1 NPRL2 NR1D2 NRAS NRG3 NRK NSD3 NT5C3B NT5M NTPCR NTRK3 NUDT12 NUDT16 NUFIP2 NUP205 NUP42 NUP85 NUS1 NUTM2D NVL NWD1 NXPH1 ODAM ODF2 ONECUT1 OPTN ORC5 OSBPL6 OSBPL9 OSTC OTP OTUB2 P3H3 P4HB PAAF1 PABPC1L PACSIN2 PAF1 PAFAH1B2 PAK1 PANK2 PANK3 PAPPA PAQR3 PARP6 PAXIP1 PBX1 PCDHA1 PCDHA10 PCDHA11 PCDHA12 PCDHA13 PCDHA2 PCDHA3 PCDHA4 PCDHA5 PCDHA6 PCDHA7 PCDHA8 PCDHA9 PCDHAC1 PCDHAC2 PCLO PCP4 PCYOX1 PCYT1B PDCD6IP PDE10A PDE1A PDGFB PDHA1 PDPN PDPR PDYN PDZD2 PDZD4 PER2 PERM1 PEX11A PFKFB2 PFKFB3 PFKP PHACTR2 PHC1 PHC2 PHEX PHF20 PHF20L1 PHF21A PHF3 PHLDB1 PHTF1 PHYKPL PIBF1 PIDD1 PIGF PIGG PIGQ PIGU PIK3CA PIM1 PKP4 PLA2G3 PLA2G4D PLCL1 PLEKHA6 PLEKHB2 PLEKHG5 PLEKHH2 PLEKHJ1 PLEKHM3 PLGLB1 PLGLB2 PLOD1 PLP1 PLXNA2 PLXNA4 PLXND1 PNKP PNMA3 PODXL POGLUT1 POLE POLK POLR1A POLR3E POLR3F POLR3H POMT1 POTEB POTEB2 POTEC POTEE POTEF POU2F1 POU2F2 POU4F1 PPFIA1 PPFIA4 PPM1A PPM1B PPM1H PPP1CA PPP1CB PPP1R12A PPP1R13B PPP1R14B PPP1R15B PPP1R1C PPP1R21 PPP2R5A PPP3R1 PPP4R1 PPP4R4 PPP6C PRAMEF15 PRAMEF9 PRDM10 PRICKLE1 PRKAR2A PRKCZ PRKRIP1 PROX1 PRPF19 PRPF39 PRR14L PRRC2C PRSS38 PRTG PRXL2B PSAPL1 PSMC2 PSMD4 PSMF1 PSTK PSTPIP1 PSTPIP2 PTBP2 PTCH1 PTGES3L-AARSD1 PTK7 PTP4A1 PTPMT1 PTPN2 PTPN3 PTPRD PTPRN PTPRT PVR PYGO2 PYY QTMAN RAB11A RAB13 RAB15 RAB22A RAB33A RAB3B RABGGTB RABL2A RABL6 RAD21 RAD50 RADIL RANBP17 RANBP3 RAP2A RAP2C RAPGEF1 RARG RASGEF1A RASSF1 RASSF2 RBCK1 RBM12 RBM14-RBM4 RBM20 RBM39 RBM41 RBP7 RCE1 RDH10 RDH16 REPS1 REPS2 RERE RFC1 RGL3 RGS11 RHBDD3 RHOU RICTOR RIMS4 RLIM RNF152 RNF170 RNF175 RNF207 RNF216 RNF31 RNMT ROCK1 RPAIN RPAP1 RPE RPGR RPL37 RPL41 RPS12 RPS9 RPTN RPTOR RRAGD RREB1 RRM2 RSBN1L RTL10 RTL5 RTTN RUFY4 RUNX1T1 RUNX2 RYR2 S100A1 S100A10 SACK1A SAFB SAP30L SARM1 SARNP SART3 SBDS SBNO1 SCN3B SCN8A SCN9A SCNN1A SCNN1B SCRN1 SCRN2 SCRN3 SCUBE3 SDHAF2 SEC14L4 SEC22C SEC23IP SEC31A SEC31B SEC61A1 SELENOI SELENOK SEMA3B SEMA6D SENP1 SENP5 SEPTIN8 SERF2 SERPINE1 SERTAD2 SERTAD4 SET SETD5 SETX SF3A2 SFI1 SFMBT1 SFTPC SGK1 SGMS1 SGPL1 SGSM2 SGTB SH2D5 SH3BGRL2 SH3BP2 SH3RF3 SHC4 SHCBP1 SHISAL1 SHPRH SHQ1 SIGMAR1 SIK2 SIK3 SIRPB1 SIRT1 SIRT2 SKIC2 SLC13A1 SLC16A1 SLC22A5 SLC22A6 SLC25A37 SLC26A8 SLC2A12 SLC2A13 SLC35B4 SLC35D1 SLC35D2 SLC35F2 SLC35G3 SLC36A4 SLC37A3 SLC38A2 SLC39A2 SLC39A8 SLC44A1 SLC4A10 SLC5A2 SLC5A3 SLC6A15 SLCO3A1 SLFNL1 SLIT3 SLITRK1 SMAD2 SMAD3 SMARCA1 SMARCD3 SMC1A SMC2 SMIM12 SMIM43 SMIM7 SMOX SMURF2 SNAPC3 SNRPD1 SNRPE SNTB1 SNX17 SNX2 SNX21 SNX27 SNX32 SNX4 SOCS7 SORD SORL1 SORT1 SOX4 SPATA17 SPATA18 SPDL1 SPG7 SPINT1 SPOCD1 SPOP SPPL2B SPTLC3 SPTSSA SRF SRGN SRP19 SRRM5 SRSF11 SRSF2 SRSF4 SRSF6 SSC5D SSH3 SSPN SSR1 ST18 ST3GAL2 ST3GAL4 ST7L ST8SIA3 STAG1 STARD8 STAT3 STC1 STEAP3 STIM2 STK16 STK3 STPG1 STRC STT3B STX16 STX3 STX5 STXBP4 STYX SULT4A1 SUN1 SURF4 SYCP1 SYNE2 SYNGR1 SYNJ1 SYNJ2 SYPL2 SYT9 SYTL3 SYTL4 SZRD1 TAB2 TAC3 TAF15 TAF6 TAFA2 TANC2 TANGO6 TAOK3 TAX1BP1 TBC1D22A TBC1D25 TBL1XR1 TCEA3 TCF7L2 TEKT4 TEN1 TENT5A TEP1 TEPSIN TET2 TET3 TEX264 TFAM TFDP2 TFIP11 TGIF1 THADA THOC1 THRAP3 THSD7A TIAM2 TIGIT TIMM10B TIMMDC1 TIMP2 TINAG TKT TLE1 TLK1 TLL1 TM2D3 TM7SF2 TMC6 TMCC2 TMED9 TMEFF1 TMEM106A TMEM117 TMEM161B TMEM170A TMEM177 TMEM181 TMEM186 TMEM231 TMEM235 TMEM238L TMEM245 TMEM255A TMOD4 TMPRSS15 TMX3 TNFRSF17 TNIP1 TNPO1 TNRC6A TNRC6B TNS2 TOM1 TOMM40L TOMM5 TOX TP53BP1 TP53TG3 TP53TG3B TP53TG3C TP53TG3D TP63 TP73 TRAF1 TRAF7 TRAPPC2L TRDN TRIB1 TRIM13 TRIM23 TRIM63 TRIO TRIQK TRMT11 TRMT1L TRMT2A TRNAU1AP TRPM1 TRPM3 TRPV3 TSEN54 TSG101 TSHZ3 TSNARE1 TSNAXIP1 TSPAN3 TTC28 TTL TUBA1A TUBAL3 TUBB3 TUBB6 TUT1 TXNL4B TXNRD3 UBE2E3 UBE2L3 UBE2N UBE2NL UBE4B UBN1 UBR3 UBR5 UGGT2 UGT2B17 UGT3A1 UGT3A2 UHRF2 ULK2 ULK3 ULK4 UNKL UPF2 UPF3A USB1 USF3 USH1C USH2A USHBP1 USP24 USP25 USP31 USP4 USP49 USP53 USP6 USP9Y UTRN VAV3 VAX1 VEZT VPS13A VPS33B VPS37B VPS50 VPS52 VSTM2B VSTM2L VWA3B VWA5B1 WASHC4 WDFY1 WDFY4 WDR48 WDR62 WFDC8 WIPF3 WNK2 WNK4 WNT2B WNT3 WWC2 WWP1 XIRP2 XKR4 XPC XPNPEP3 XPO5 XRN1 XYLT1 XYLT2 YAE1 YDJC YEATS2 YES1 YIPF1 YIPF5 YOD1 YWHAG YWHAH YY1 YY1AP1 ZBTB11 ZBTB12 ZBTB34 ZBTB35 ZBTB42 ZBTB43 ZBTB5 ZC2HC1C ZC3H13 ZC3H7B ZCCHC8 ZDHHC23 ZEB1 ZFAND5 ZFAND6 ZFHX2 ZFHX3 ZFP36L1 ZFP64 ZFP90 ZFYVE26 ZFYVE27 ZHX3 ZMYM1 ZMYM2 ZNF138 ZNF146 ZNF185 ZNF207 ZNF226 ZNF232 ZNF24 ZNF267 ZNF292 ZNF318 ZNF331 ZNF362 ZNF366 ZNF420 ZNF426 ZNF441 ZNF518B ZNF536 ZNF556 ZNF568 ZNF594 ZNF638 ZNF680 ZNF704 ZNF710 ZNF778 ZNF800 ZNF821 ZNF865 ZNHIT6 ZSCAN29 ZZEF1
Column: mmc1.xlsx-hsa-miR-767-3p-target_symbol

Genes (1413): ABAT ABCB11 ABCC4 ABCD4 ABHD12B ABHD18 ABI1 ABRAXAS2 ACHE ACOT11 ACSM5 ACTN1 ACTR2 ACVR2A ACVR2B ADAM12 ADAM17 ADAM19 ADAM33 ADAMTS10 ADAMTS12 ADAMTS17 ADAMTS18 ADAMTS19 ADAMTS2 ADAMTS3 ADAMTS6 ADAMTS9 ADCY2 ADGRB3 ADGRL1 ADNP ADRB1 ADSS2 AFF2 AFF4 AGAP1 AGAP3 AGAP4 AGAP5 AGAP6 AGAP9 AGO3 AGO4 AGPS AHCY AHCYL1 AHR AICDA AIMP2 AK4 AKAP13 AKAP5 AKAP6 AKT3 AKTIP AMER1 AMMECR1L AMOT AMPH ANK3 ANKRD13B ANKRD16 ANKRD40 ANKRD49 ANKRD50 ANKRD52 ANKUB1 ANLN ANP32E AP1G1 AP1S2 AP3B2 AP4E1 APPBP2 APPL1 AR ARF6 ARFGAP2 ARFGEF2 ARHGAP28 ARHGEF12 ARHGEF15 ARHGEF19 ARHGEF5 ARHGEF7 ARID1B ARID5B ARK2C ARK2N ARL4A ARL5B ARMC8 ARPC1A ARPP19 ARPP21 ARRDC3 ARRDC4 ARVCF ASIC1 ASPH ASXL3 ATAD2B ATG9A ATP1A4 ATP2A2 ATP2B1 ATP2B2 ATP2B4 ATP6V1A ATP6V1H ATP7A ATRN ATRX ATXN1 ATXN2 AURKB AXDND1 AZIN1 B3GALT1 B3GAT2 B3GNT5 B4GALT5 BABAM2 BACH2 BAHD1 BAIAP2 BAK1 BANP BASP1 BBC3 BBS12 BCCIP BCL11A BCL11B BCL7A BEAN1 BECN1 BEND4 BEND5 BEND7 BEX2 BHLHE22 BIRC2 BKGD BLMH BMAL1 BMF BMPER BMPR2 BPIFA2 BRD3 BRD4 BRMS1L BRPF3 BRWD1 BRWD3 BTAF1 BTBD10 BTF3L4 BTLA C10orf67 C11orf24 C11orf87 C20orf202 C4orf36 C4orf54 CACNA1A CACNA1B CACNA2D3 CACNB1 CALM3 CAMK1D CAMK2B CAMK4 CAMKK2 CAMSAP2 CAMTA1 CAND1 CAPN3 CAPN6 CAPRIN1 CAPRIN2 CAPZA2 CARNMT1 CAV1 CAV2 CBLL1 CCAR1 CCDC117 CCDC141 CCDC167 CCDC186 CCDC32 CCDC43 CCDC50 CCDC61 CCDC71L CCNA2 CCND2 CCNE2 CCNJ CCNL2 CCNYL1 CD164 CD244 CD84 CDADC1 CDC25B CDC27 CDC37 CDC42 CDC6 CDCP2 CDH5 CDH6 CDK19 CDK5RAP3 CDK6 CELA3A CELA3B CELF2 CELF6 CEMIP CEP76 CFAP263 CFAP418 CHAF1B CHD2 CHIC2 CHKB CHST13 CHSY1 CIDEC CISD1 CLASP1 CLCN2 CLCN5 CLDN11 CLEC2D CLEC4D CLIC4 CLTA CMPK1 CMTM4 CMYA5 CNIH2 CNNM2 CNR1 COL10A1 COL11A1 COL15A1 COL19A1 COL1A2 COL21A1 COL2A1 COL3A1 COL4A1 COL4A2 COL4A4 COL4A5 COL4A6 COL5A1 COL5A2 COL5A3 COL6A2 COL6A3 COL7A1 COL9A1 COLEC11 COMMD7 CORT COX7A2L CPNE8 CPS1 CPSF7 CRB1 CREB5 CREBZF CRHR2 CRISP2 CRISPLD1 CRLS1 CSDE1 CSH1 CSH2 CSNK1A1 CSNK1G3 CSPG4 CSRNP2 CSTF3 CTC1 CTDSPL2 CTNNA1 CTNNB1 CTNNBIP1 CTNND1 CTNND2 CTRC CUEDC1 CUL5 CUL9 CUTC CUX1 CXADR CYB5R5 CYCS CYFIP2 CYP27C1 CYP2B6 CYP39A1 CYP4F3 DAGLA DAZAP2 DBT DCAF7 DCC DCK DCLK1 DCLK3 DCP2 DCUN1D1 DCUN1D4 DCUN1D5 DCX DDRGK1 DDX19A DDX3X DDX4 DDX42 DDX46 DDX5 DEDD DENND2C DENND6A DEPDC5 DERL2 DGKD DGKH DHCR24 DHX38 DIAPH1 DICER1 DIO2 DIP2B DIP2C DISC1 DLD DLG2 DLGAP2 DLX5 DMRT2 DMRTA2 DNAJB6 DNM3 DNMT3A DOCK10 DOK4 DOK6 DOP1A DPP8 DPYSL5 DR1 DST DTX4 DUSP10 DUSP15 DUSP16 DUSP2 DUSP21 DUSP22 DYNLRB2 DYNLT2B EDARADD EDC3 EEF1AKMT3 EFNA5 EFNB2 EGR2 EGR3 EIF2S1 EIF4E2 EIF5B ELAPOR1 ELAVL2 ELF1 ELL2 ELN ELOA2 ELOVL4 ELOVL6 ELP4 EMC8 EML4 EML5 EML6 ENO3 ENPP2 ENPP7 EP300 EPB41L4B EPB42 EPHA4 EPHA5 EPS15 EPS8 ERAS ERBIN ERC2 ESRRG ETV6 EXOC5 F11R FABP1 FAF2 FAM110B FAM120C FAM135A FAM13B FAM174C FAM241A FAM76B FAM9C FBN1 FBN2 FBRS FBXL12 FBXL19 FBXO41 FBXW7 FCRL6 FEM1C FERMT2 FEZ1 FGD4 FGF4 FGF7 FGF9 FHIP2B FIGN FITM2 FLOT2 FMC1-LUC7L2 FMNL2 FMO1 FN1 FNBP1L FNDC3B FNDC5 FNDC7 FNIP2 FOS FOXA1 FOXE1 FOXF1 FOXG1 FOXJ2 FOXK2 FOXL2NB FOXN1 FOXN3 FOXO3 FOXP1 FOXP2 FRAS1 FRAT2 FRMD1 FRMD4B FRS2 FRYL FRZB FSAF1 FUT8 FZD4 FZD5 G3BP2 G6PC1 GAB1 GAB2 GAB4 GABRA3 GABRR1 GALNT1 GARIN6 GARRE1 GBA2 GGCT GID8 GINS1 GINS2 GJB7 GK GLI2 GLIS2 GLIS3 GMFB GNAI3 GNAS GNB4 GNG2 GNGT1 GOLGA1 GOLGA8A GOLPH3 GOLT1B GPAM GPATCH2 GPN2 GPR107 GPR142 GPR37 GPR75-ASB3 GPX7 GRAMD1B GRAMD2B GRHL1 GRIA3 GRIK4 GRIP1 GRK2 GRM1 GRM5 GSTA4 GTF2I GXYLT2 H3-3A HABP2 HADH HAPLN3 HAS3 HAUS7 HBEGF HBP1 HDAC7 HDAC9 HDIP1 HECW1 HELZ HERC1 HERC4 HEY1 HIF3A HIPK1 HKDC1 HLA-A HLA-C HLF HMBOX1 HMCN1 HMGB1 HMGCS1 HMGN3 HNF4G HNMT HNRNPA2B1 HOXA10 HOXA11 HOXC13 HOXD10 HOXD13 HP1BP3 HPGD HS3ST3B1 HSBP1L1 HTN1 HYCC2 HYPK ICOS IDH2 IFFO2 IFI30 IGF1 IGSF3 IKZF2 IL17RA IL1RAP IL24 ILRUN IMPDH1 INCA1 ING2 INO80D INPP5A INSIG1 IPO7 IPO8 IRAK1 IREB2 ISG20L2 ISL1 IST1 ITGAD ITK ITPRIPL2 JAZF1 JHY JOSD1 KANSL1L KAZN KBTBD8 KCNA1 KCNC2 KCNE4 KCNIP2 KCNJ2 KCNK10 KCNQ3 KCNT1 KCTD1 KCTD15 KCTD5 KCTD6 KDM2A KDM4A KDM5A KDM6B KIDINS220 KIF20A KIF26B KIRREL1 KLF12 KLF2 KLF4 KLF6 KLF9 KLHL15 KLHL24 KLHL28 KMT2C KMT5C KPNA3 KPNA4 KPNA6 KPNB1 KRAS KRT79 KRTAP1-3 KRTAP5-11 KY LAMA2 LAMC1 LARP1B LARP4B LAS1L LDLRAD4 LDLRAP1 LENG9 LIF LIN28B LIN7C LMNA LMO4 LMTK1 LNX2 LOX LPCAT3 LPIN2 LPL LPP LRP6 LRRC1 LRRC59 LRRC7 LRRC75A LRRC8B LSM11 LUC7L2 LYSMD1 LYSMD3 LZTS3 MACIR MACROH2A2 MAF MAFB MAGT1 MAP1B MAP2K4 MAP3K2 MAP3K20 MAP3K7 MAP6 MAPK1 MAPRE1 MAPRE2 MARCKS MARK1 MAT2A MATCAP2 MAU2 MB21D2 MBNL1 MBTD1 MBTPS2 MCL1 MED12L MEST METAP1 METTL2B MEX3B MGA MICB MIDEAS MIER3 MINAR1 MINDY2 MITF MLF1 MLXIP MMP16 MOB2 MOCS2 MORF4L1 MORF4L2 MOSMO MPPED2 MRPL35 MSI1 MSN MTCL2 MTMR1 MTMR4 MTMR7 MTRF1L MTRFR MTSS2 MUC22 MUC7 MXD1 MYBL1 MYBL2 MYCN MYEOV MYL6 MYO16 MYO1D MYO6 MYT1L N4BP2 N4BP2L1 NAA40 NAA50 NAGLU NAP1L5 NAT1 NAV1 NAV2 NAV3 NBR1 NCDN NCF4 NCKAP5 NCKAP5L NCOA3 NCOA4 NCOR2 NDST1 NDUFS4 NECAP1 NECTIN1 NEFM NEU2 NEXMIF NFAT5 NFIA NFIB NFIX NFYC NHLH2 NIPSNAP3A NIPSNAP3B NKAIN1 NKAPD1 NKRF NKTR NLGN3 NLK NMD3 NMI NMNAT1 NMNAT2 NODAL NOL9 NONO NOP10 NOPCHAP1 NOVA1 NPAP1 NPAS3 NPAS4 NPL NQO2 NR2E1 NR3C1 NR4A2 NR4A3 NRAS NRBP1 NREP NRG1 NRG3 NRK NRXN3 NSD1 NTRK2 NUAK1 NUCB2 NUCLEOLIN NUDCD1 NUMBL NUP160 NUTM2G NXN NXPH4 OBI1 OCIAD1 OGT OIT3 OLFM1 ONECUT2 OPCML OR5K3 OSBPL11 OSBPL3 OTUD3 OTUD4 OTUD7A OTULIN OVOL2 OXR1 P2RY2 P3H1 PABPC1L PABPC1L2A PABPC1L2B PAFAH1B1 PAIP2 PALM PALM2AKAP2 PALS1 PAM PAN2 PANK1 PANK2 PARD6B PARL PARVA PAXBP1 PAXIP1 PCDH10 PCDH17 PCDH7 PCDH9 PCGF3 PCLAF PCMTD1 PCYT1B PDE1A PDE1B PDGFB PDGFC PDGFRA PDGFRB PDHX PDIA5 PDIK1L PDS5A PDS5B PDXDC1 PDXK PEG10 PEMT PEX5 PFKM PGAP1 PGAP2 PGAP4 PGM1 PGM5 PGS1 PHACTR2 PHF21A PHLDB1 PHLDB3 PHOX2B PHTF2 PHYHD1 PHYHIPL PI15 PIAS4 PIGH PIK3C2A PIK3CD PIK3R1 PIK3R3 PIM1 PITPNB PITPNM2 PKD1 PLA2G4F PLAC8 PLAG1 PLAU PLCXD3 PLEK2 PLEKHA1 PLEKHA3 PLEKHG3 PLG PLGLB1 PLGLB2 PLP1 PLPPR4 PLXNC1 PMP22 POGLUT2 POLE POLE3 POLR2E POSTN POU2F1 PPARA PPARGC1A PPDPFL PPIP5K1 PPM1D PPM1E PPP1CC PPP1R12B PPP1R13B PPP1R14B PPP1R15B PPP2CA PPP3CA PPP4R3B PRDM6 PRELID3B PRKAB2 PRKAR1A PRKRA PRMT2 PROM2 PROSER1 PROX1 PRP4K PRPF39 PRR3 PRRC2C PRRG3 PRUNE2 PSD2 PSIP1 PSKH1 PSMB4 PSMD11 PSMD12 PSME2 PSMF1 PTBP2 PTBP3 PTCD3 PTCH1 PTEN PTGFRN PTGR3 PTPN21 PTPRK PTPRO PTPRZ1 PTX3 PURB PURG PWWP2A PXYLP1 QKI QSER1 QTGAL QTMAN RAB11A RAB11FIP2 RAB12 RAB30 RAB33B RAD21 RAI14 RALGPS1 RALGPS2 RANBP2 RAP1A RAP1B RAPH1 RARB RBBP4 RBMS3 RBMXL1 RC3H1 RC3H2 RCAN2 RCOR1 RET RETREG2 REV1 REV3L RFX3 RFX7 RGPD1 RGS1 RGS2 RHCE RHOB RHOBTB1 RHOG RICTOR RIMS1 RIMS2 RIMS4 RNASEK RND3 RNF111 RNF135 RNF138 RNF139 RNF146 RNF19A RNF207 RNF214 RNF217 RNF39 RNLS RPP25 RPRD1B RPS15A RPS6KA3 RPS6KB1 RPS6KB2 RRM1 RTKN2 RTL5 RTL6 RTN3 RUFY2 RUNX1T1 RYBP S1PR4 SAMTOR SBNO1 SCAI SCAP SCART1 SCMH1 SCML2 SCN10A SCN1A SCN2A SCN3B SCNN1A SCYL2 SDC2 SEC24D SEC31B SEC63 SECISBP2L SELE SEMA3A SEMA3C SEMA6A SEMA6D SENP1 SENP5 SENP7 SEPHS1 SEPSECS SERBP1 SERF2 SERPINE3 SERTAD2 SERTAD4 SESN1 SESTD1 SETD5 SETDB1 SETX SEZ6 SGCZ SGK1 SH3BP5 SH3GLB1 SH3PXD2A SH3RF3 SHPRH SHROOM2 SIKE1 SIM1 SIPA1L2 SKI SKIC3 SLC13A1 SLC13A2 SLC16A14 SLC1A2 SLC25A13 SLC25A14 SLC25A22 SLC25A44 SLC30A3 SLC30A8 SLC31A1 SLC35A4 SLC35B2 SLC35F3 SLC39A10 SLC39A8 SLC44A5 SLC4A5 SLC4A8 SLC5A7 SLC5A8 SLC6A20 SLC71A2 SLC7A11 SLC7A13 SLC9A6 SLF2 SLITRK1 SMAD5 SMAD6 SMAP1 SMARCA2 SMARCAD1 SMG7 SMIM13 SMPD3 SMS SMTNL2 SMURF2 SMYD1 SNAP91 SNED1 SNRK SNRPE SNW1 SNX1 SNX13 SNX14 SNX16 SNX24 SNX4 SOCS2 SOCS4 SOCS5 SOCS6 SORL1 SOX12 SOX4 SP1 SPATA3 SPATA33 SPC24 SPDYE9 SPEN SPN SPOCK3 SPRY1 SPRY3 SPTAN1 SPTBN1 SPTY2D1 SREK1 SRGAP3 SRP9 SRRM4 SRSF2 SRSF3 SRSF7 SSC4D SST ST3GAL3 ST7L ST8SIA2 STAM STARD8 STAT2 STAT6 STC1 STIM2 STIMATE STK36 STK38 STMN2 STMP1 STRADB STRN STRN3 STX16 STX17 SUMO1 SUN1 SVEP1 SYN2 SYNPR SYT4 SYTL4 TACR3 TAF5 TANC1 TAOK2 TARDBP TATDN1 TBC1D12 TBC1D16 TBC1D22B TBC1D26 TBC1D28 TBC1D7 TBL1XR1 TBX15 TBX21 TCEAL4 TCEANC2 TCF4 TCF7L2 TCP11L2 TDG TENM1 TENM3 TENT5A TENT5C TET1 TET2 TET3 TFAP2C TFDP1 TFDP2 TFEC TGIF1 TGM2 THSD4 THUMPD2 TIAM1 TIMELESS TJP1 TLCD4 TLE3 TLE4 TLL1 TM4SF19 TM7SF3 TMC3 TMEM117 TMEM127 TMEM169 TMEM177 TMEM183A TMEM212 TMEM236 TMEM266 TMEM267 TMEM273 TMEM47 TMEM65 TMEM71 TMEM87A TMEM88 TMSB15A TMSB15B TMT1B TMTC3 TMUB2 TNFAIP3 TNFRSF10B TNFSF11 TNPO1 TNRC18 TNRC6A TNRC6B TOP1 TOR2A TP53INP1 TP53RK TPM1 TPP2 TPRA1 TRAF4 TRAFD1 TRANK1 TRAPPC10 TRAPPC2L TRIB2 TRIM33 TRIM63 TRIM9 TRMT11 TRPM3 TRPS1 TSC22D2 TSC22D3 TSPAN32 TTC14 TTC9 TUBB2A TUBB6 TUSC1 TUSC3 U2SURP UBE2K UBE2L3 UBE2Z UBE4A UBFD1 UBN2 UBR5 UBTD2 UGT8 UNC5D UPF2 UROC1 USF3 USP28 USP34 USP42 USP6NL USP7 VANGL1 VAPA VARS1 VASH1 VCL VHL VPS25 VPS37C VPS54 VWA3B WASF1 WASL WBP2 WDFY1 WDFY3 WDR26 WDR33 WHR1 WIPF1 XIRP2 XKR4 XKR6 XPO4 XRCC6 YES1 YIPF7 YPEL2 YTHDC2 YTHDF1 YWHAE YY1 ZBED8 ZBTB10 ZBTB14 ZBTB34 ZBTB40 ZBTB41 ZBTB46 ZBTB5 ZC3H12C ZC3H6 ZCWPW1 ZDHHC17 ZDHHC5 ZDHHC8 ZFAND6 ZFHX4 ZFP36L1 ZFP42 ZFP91 ZFPM2 ZFX ZFYVE26 ZFYVE28 ZIC5 ZKSCAN2 ZMAT2 ZMYM3 ZMYM4 ZMYND11 ZNF14 ZNF141 ZNF148 ZNF207 ZNF280C ZNF282 ZNF286A ZNF346 ZNF362 ZNF37A ZNF382 ZNF396 ZNF449 ZNF451 ZNF488 ZNF512B ZNF577 ZNF592 ZNF608 ZNF609 ZNF611 ZNF630 ZNF639 ZNF644 ZNF706 ZNF726 ZNF783 ZNF831 ZPBP2 ZSWIM6 ZSWIM8 ZZZ3
Column: mmc1.xlsx-hsa-miR-767-5p-target_symbol

Genes (50): ABCC4 ADHFE1 ALDH6A1 ANO5 AQP4 ARK2N ARL15 CACNB2 CAPN1 CBLL1 CDK17 CHCHD3 CHD8 CPT1A CTTNBP2 DYNC1I1 DYNC1LI2 EGR2 FAM234B GARS1 HDAC7 HLA-F IPO7 KAT2B KCNN3 KPNA3 KRAS LCOR LONRF1 MAGI1 MAN1A2 MTSS1 NPC1L1 PHF6 RIMS1 RYBP SERTAD2 SLC71A1 SORCS1 SUSD6 TECRL TENT5A TIPARP TSSK2 UBA6 UBE2V1 VSIG1 WBP1L ZHX1 ZRANB1
Column: mmc1.xlsx-hsa-miR-6718-5p-target_symbol

Genes (818): ABCC4 ABCC9 ABHD13 ABHD18 ACAT1 ACVR1B ADAM11 ADAMTS13 ADAMTS3 ADAMTS5 ADCY6 ADD3 ADGRA1 ADGRB3 ADIPOR2 ADRB1 AFF1 AFF2 AFF4 AFTPH AGFG1 AGO4 AGPAT5 AHNAK AKT3 ALDH1A3 ALG2 ALG3 ALG6 AMOTL2 ANKRD34C ANKRD42 ANKRD44 ANKRD46 ANKRD50 ANO3 ANO6 ANP32E ANTXR2 AOC2 AP3M2 APP APPL1 APPL2 AQP4 ARFGEF3 ARHGAP19 ARHGEF17 ARHGEF3 ARID1B ARID2 ARIH1 ARK2N ARL6 ARL6IP5 ARL8B ARPP19 ARR3 ARRDC4 ASPNAT ASRGL1 ATAD2B ATF2 ATP11C ATP2A2 ATP2C1 ATP7A ATP8A1 ATR ATRN ATXN1 BACH2 BBX BCL11B BCL2 BCL6 BCO2 BHLHE22 BHLHE40 BLTP1 BMERB1 BMP5 BMPR2 BNC2 BPNT2 BPTF BRD3 BRWD1 BTBD7 C10orf67 C11orf87 C12orf75 C2orf69 C5orf63 CACNA1B CACNA2D4 CALD1 CALN1 CAMTA1 CAND1 CAPNS2 CARMIL3 CASD1 CBL CBR4 CBX4 CCDC125 CCDC144A CCDC169 CCDC171 CCDC184 CCDC6 CCNB1 CCNJL CCNT2 CCSER1 CCSER2 CD274 CD36 CD69 CD84 CDC50A CDH20 CDK16 CDY2A CDY2B CELF1 CEMIP CENPP CEP350 CEP63 CERT1 CFAP44 CHMP4C CHRNG CIC CLCN4 CLEC3A CLK3 CLK4 CLOCK CMTM7 CNEP1R1 CNGA1 CNKSR2 CNMD CNOT4 CNOT6L CNTNAP3B COG3 COG5 COL27A1 COL4A3 COX10 COX18 COX19 COX20 CPEB2 CPEB3 CPSF6 CREB1 CREB5 CRIM1 CRK CRTAM CSGALNACT1 CTNND2 CTSH CXCR6 CXXC4 CYP4A11 CYP4A22 CYP4B1 CYRIB CYYR1 DAAM1 DAGLA DDHD2 DDX3X DDX3Y DEDD DEFB114 DEMA1 DEUP1 DHX36 DIAPH1 DIO2 DIP2C DIPK2A DKK3 DMRT2 DNAH2 DNAH3 DNAJB12 DNAJC1 DNAJC10 DNHD1 DOK6 DPY30 DST DYNC1I1 DYRK2 E2F3 EBF1 EDEM1 EFNB2 EGR1 EID2 EIF3J EIF4E EIF5 ELK4 EN2 ENDOD1 ENTPD1 EPC1 EPHA5 EPHA7 EPS8 ERC2 ERCC3 ERICH1 ESR1 ESRRG EVI5 EVX2 EXD3 EXOC3 EXPH5 EZH2 FAAP20 FAM131A FAM135A FAM204A FAM20A FAM220A FAM24A FAM47E-STBD1 FAM81A FAM9C FAP FBLN1 FBN2 FCHSD2 FGD2 FGGY FIGN FJX1 FKTN FLRT2 FMN2 FOXO1 FRS2 FST FXR1 FZD10 FZD4 GABBR1 GABRR1 GALC GALNT1 GALNT16 GAP43 GARRE1 GATA6 GATM GLB1 GLCE GLI3 GLP1R GLRA2 GNE GOLGA7B GOT2 GPATCH2L GPM6B GPR158 GPR173 GPR55 GPR78 GRB10 GRIN2A GRM1 GZF1 H3-3B H3-5 H4C9 HACE1 HAND2 HAUS6 HBS1L HEMK2 HGF HHIP HIVEP2 HOXD1 HPSE2 HS3ST3B1 HSDL1 HSPA5 HSPA9 HTATSF1 HUWE1 HYDIN IBSP IFFO1 IFNA1 IFNA2 IFT122 IGFBP5 IKZF2 IL20RB IL33 IL6ST INO80C INO80D INPP4A INSYN2A INTS14 INTS15 INTS6 IPO8 IQCK ITGA8 ITGAM ITGB1 ITM2B ITPR2 ITSN1 JADE2 JAG2 JMY JPH1 KAT6A KBTBD3 KCND2 KCNE4 KCNH6 KCNIP4 KCNJ3 KCNK10 KCNMA1 KCNQ5 KCNS2 KCTD16 KCTD8 KDF1 KIAA0232 KIAA0513 KIAA0586 KIAA1549 KIF1B KIFBP KLF15 KLF4 KLHDC2 KLHL2 KLHL42 KLHL9 KMT2C KRT39 LAMA1 LAMP2 LAMTOR3 LCLAT1 LCOR LCORL LDB3 LEMD3 LEPROT LGALS8 LHFPL2 LIFR LIMCH1 LINGO2 LMAN1 LMBR1L LMBRD2 LMTK3 LPAR1 LPAR3 LPGAT1 LPIN1 LPP LRCH3 LRIG2 LRP1B LRRC37B LRRC69 LYSMD3 MAN2C1 MAP2 MAP2K1 MAP2K4 MAP3K1 MAP3K21 MAP4K4 MAP7D3 MAPK1 MAPRE1 MARCHF6 MAT2B MAU2 MBNL1 MBNL3 MBOAT7 MCM2 MCM7 MDGA2 MEAF6 MED17 MED24 MEGF8 METTL17 METTL21A METTL22 MIA3 MICB MIER3 MMP1 MMP10 MMP16 MOCS1 MORC3 MPDZ MRC1 MRPL42 MS4A4A MTF2 MTM1 MTMR12 MTUS2 MTX3 MYH9 MYO1B MYO3A MYO5A MYO5C NAA30 NAPB NAV3 NCAM1 NCAPD2 NCKAP1 NCS1 NDST3 NDUFB2 NECTIN4 NEFH NEK7 NIPAL2 NLGN1 NLGN2 NOL12 NOL4 NOS1AP NOVA1 NOX4 NPFFR2 NR2C2 NRK NRP1 NRXN3 NSMAF NT5E NTNG1 NUDT4 OBI1 OGA ONECUT2 OOSP2 OPHN1 OR51E1 ORC4 OTP OTX2 OXSR1 PAFAH1B1 PAM PAQR3 PASK PAX6 PAX9 PAXIP1 PCDH10 PCDH11X PCDH11Y PCDH17 PCLO PCYT1B PDCD6 PDE1A PDE4D PDLIM5 PDS5A PDSS1 PEAK1 PEG3 PES1 PEX19 PGAM1 PGAM4 PGD PHAF1 PHAX PHF14 PHF20 PHLPP2 PHOX2B PHTF2 PIK3C2G PIK3CB PIK3R3 PJA2 PKD2 PLCB1 PLCL1 PLD1 PLEKHA3 PLEKHG4 PLEKHO2 PLPP3 PLPPR2 PMP2 PNISR PNN POTEC PPARGC1A PPARGC1B PPIP5K1 PPIP5K2 PPP1CB PPP1R12C PPP2CA PPP3CA PPP3CB PPP3R1 PPP4R1 PPP4R3A PRDM1 PRDM15 PRDM4 PRDX6 PREPL PRKCE PRMT3 PROX1 PRPSAP2 PRR27 PRUNE2 PSD2 PSTPIP1 PTBP2 PTCD2 PTCHD1 PTEN PTGER3 PTPN3 PTPRD PTPRE PTPRJ PTPRK PTPRQ RAB10 RAB27A RAB29 RAB40B RAB6B RAN RANBP6 RAP1GDS1 RAPGEF2 RASGRF2 RASSF3 RAVER2 RBAK RBM24 RC3H1 RCCD1 RECQL5 REEP1 RELT REV3L RFX7 RGL1 RGS17 RGS4 RHOXF2B RIMBP2 RIMKLB RIMS2 RIOK3 RLF RNASEL RNF139 RNF144A RNF148 RNF169 RNF180 RNF212 RNF217 RNF220 RNF32 RNF38 RORA RPGRIP1 RPL28 RPL4 RPP30 RPRD2 RPS6KA4 RRN3 RSPO2 RSRP1 RTF1 RUNX1 RUNX1T1 RXFP1 RYBP SACK1G SACM1L SAMD12 SAR1A SATB2 SCARA3 SCN1A SCN3A SCNN1B SEC24A SECISBP2L SERPINB2 SERTAD2 SESN3 SETX SFRP4 SFTPA2 SGO2 SGPP2 SH3GL2 SHISAL1 SHOC2 SHTN1 SIM1 SKOR1 SLC12A5 SLC13A1 SLC16A14 SLC19A1 SLC19A2 SLC1A6 SLC24A4 SLC25A36 SLC35A5 SLC39A6 SLC39A8 SLC5A3 SLC5A7 SLC6A14 SLC6A17 SLC6A19 SLC9A4 SLITRK3 SLX4 SMARCA1 SMCO4 SMG1 SNTB1 SNX19 SNX4 SOBP SOCS5 SOCS6 SORT1 SOX5 SOX6 SP3 SP4 SPARCL1 SPC25 SPCS2 SPEF2 SPIN1 SPMIP1 SPOCK2 SPRY2 SPTLC3 SREK1 SRGAP1 SRSF2 SRSF3 SSH2 ST18 ST8SIA3 STAT5B STC1 STEAP2 STK26 STK32B STK33 STXBP1 SUB1 SUCO SULT1E1 SUMO2 SWAP70 SYNM SYPL2 SYT4 TAF2 TAOK1 TARBP1 TAX1BP1 TBL1XR1 TBPL1 TBX5 TCAF2 TCEAL2 TCEAL3 TCEAL5 TCEAL6 TCERG1 TCF4 TCF7L2 TEAD1 TENM4 TEP1 TET2 TFDP2 TFPI TGFA THEM4 THRB TIAM2 TLE1 TM4SF1 TM9SF2 TMC7 TMEM248 TNKS TNRC18 TNRC6B TNS3 TOMM70 TP53INP1 TRAPPC8 TREML1 TRHDE TRIO TRIQK TRPC6 TRPS1 TSEN2 TSN TSPYL4 TSSK4 TTC39A TTPA TUBD1 UBA3 UBFD1 UBR5 UBR7 UCHL5 ULK1 UNC13C UNC79 UPP1 URB2 USF1 USP15 USP32 USP34 USP45 USP47 USP9X VAMP1 VAMP7 VCPIP1 WDFY4 WDHD1 WDR48 WDR64 WDR7 WNK3 WSB2 XKR9 XPO1 XPO4 XRN1 XYLT2 YIPF6 YPEL5 ZBTB10 ZBTB18 ZBTB37 ZBTB8B ZC3H11D ZC3H14 ZC3H7A ZCRB1 ZFAND5 ZFC3H1 ZFHX4 ZFP91 ZMYM1 ZNF142 ZNF148 ZNF329 ZNF410 ZNF493 ZNF544 ZNF549 ZNF627 ZNF652 ZNF792 ZSCAN30 ZXDB ZZZ3
Column: mmc1.xlsx-hsa-miR-5589-3p-target_symbol

Paper: PMC12686728 (part 2 of 3)
